Gene lists read by software from the paper's tables and supplementary files (Rummagene). Names were converted to human gene symbols, whatever the organism studied; row order is not kept.

Genes (17): ALDH3A2, CCR10, CHRNB3, CLDN3, CPXM1, GDA, GDF9, GK2, GSR, KLC4, MAGI1, MIXL1, MTHFS, RAD54B, TMLHE, WFDC2, WNT10A
Column: 11011_2023_Article_1221.pdf-2-Gene

Genes (11): ALDH3A2, CCR10, CHRNB3, CLDN3, GDA, GDF9, GK2, GSR, MTHFS, RAD54B, TMLHE
Column: 11011_2023_Article_1221.pdf-3-Table_3_Pathogenicity_prediction_scores_of_rare_variants

Paper: PMC10348954
